Paper: PMC11745214
Gene lists read by software from the paper's tables and supplementary files (Rummagene). Names were converted to human gene symbols, whatever the organism studied; row order is not kept.

Column: CAAC-75-46.nxml-TABLE_4-Mutation
Genes (11): ASXL1, CEBPA, DNMT3A, IDH1, IDH2, KIT, NPM1, NRAS, RUNX1, TET2, TP53
